Gene lists read by software from the paper's tables and supplementary files (Rummagene). Names were converted to human gene symbols, whatever the organism studied; row order is not kept.

Genes (208): ABCC5 ACKR2 ACOXL ADGRF5 AMPD3 AMZ1 APBB1IP ARHGAP23 ARHGAP31 ARHGEF3 ARRB2 ATAD2B ATG14 ATXN1 BCL2L13 BPI C2orf42 CABLES1 CACNA1C CACNA1H CANX CASP8 CASZ1 CCDC125 CD226 CD33 CD46 CDH23 CDK6 CDKN2A CENPP CIT CMIP CNIH3 CNN2 CREB5 CREBL2 CX3CR1 CXCL12 CXCL6 DENND10 DENND2D DGKG DLG5 DNAI4 DNAJC12 DNAJC13 DOCK8 DOCK9 DTHD1 EHD4 EIF3B EPS15L1 ETS1 FAM13A FAM53B FANCA FES FGD3 GCNT2 GGT5 GJB7 GLCCI1 GSK3B GTF3C1 HBS1L HDAC7 HDAC9 HIVEP3 HMGA2 HSF2 HTRA4 HTT ICAM1 IFT52 IKZF2 IL7R ILDR2 INPP5E IQSEC1 IRAG1 IRF4 ITGAM ITPK1 ITPR2 KANSL2 KAT6A KDR KIAA1614 KLF12 KMT2E LAMB2 LAPTM5 LIMA1 LIMS2 LMNA LNPEP LSG1 LTBR LY75-CD302 MAP3K5 MAP3K7CL MAP4K4 MAPK4 MARK4 MEAK7 MECOM MED12L MET MICAL3 MPO MS4A3 MXRA7 MYO1G MYO1H NBR1 NDFIP1 NEK10 NFKBIA NHEJ1 NIPSNAP2 NLRC5 NLRP3 NOSTRIN NR1D1 NRIP1 NUFIP2 OR2W3 PAK2 PALM2AKAP2 PAN3 PARD6G PCGF3 PCLAF PEPD PKD1 PLAUR PLCB1 PLCB2 PLCG2 PLPP3 PNPLA3 PRKCE PRORP PRR14L PRTFDC1 PSTPIP1 PTEN PTK2B PTPN1 PTPRC RAB37 RAD51B RAI1 RAP1GAP2 RBPMS RCBTB1 RHOF RILPL1 RIN3 RMI1 RPL18 RPS6KA1 RREB1 RUNX1 RUNX2 SAE1 SBNO2 SCD5 SCIMP SELE SFXN2 SLC12A7 SLC17A3 SLC22A4 SLC2A1 SLC45A4 SLC9D1 SPATA6L SPIC SPPL2A SSH2 STXBP5 STXBP6 SYNRG TBC1D14 TBC1D8 TCEA2 TCF7L1 TERT TFPI TGIF1 TGOLN2 THOC7 TLN2 TMEM150C TNFAIP8 TNFRSF10C TSPAN9 UBE2I VIPAS39 VPS13B VPS16 ZFPM2 ZNF365 ZNF366 ZNF777 ZNF786
Column: Table_1.xlsx-Sup_Table_1_leucocyte-Overlapped_Gene
Caption: IVs used for MR analyses after clumping and data harmonization can be found in **Supplementary Tables 1–10**  Click here for additional data file

Genes (210): ABI1 ABL1 ABO ACOXL ACTB ADCY5 ADIPOR2 ADTRP ALDH1A2 AMZ1 ANK1 ANTXR2 AOC1 APBB1IP APOLD1 ARHGAP15 ARHGAP45 ARHGEF3 ARID5B ARVCF ATP2B4 ATP6V0A2 AUTS2 BCL2 BCL2L2-PABPN1 BRI3 CAV1 CBX7 CCDC170 CCDC66 CCR7 CD69 CD82 CDH23 CERS5 CHAF1B CMC1 CNR2 COL2A1 COL4A1 CORO7-PAM16 CTCF CTDNEP1 CXCL12 CYP2C19 CYP3A5 DCLRE1C DDX60L DIP2A DMXL1 DNAH10 DOK2 EBF1 EGF EGFR ELF1 ELOVL5 ERCC6L2 ETS1 FAM53B FDFT1 FIP1L1 FKBP5 FLACC1 FN1 FOCAD GATA2 GATA3 GLIS3 GPR75-ASB3 GPRIN3 GRK5 HBS1L HDAC7 HDAC9 HS6ST1 HSF2 IDUA IFI16 IKZF3 IL18RAP IL7R INPP4B IRF4 IRF5 ITGAM ITPK1 ITPR1 JAG1 JAK1 JARID2 KALRN KCNE4 KCTD2 KIF27 KLF12 KMT5A KNL1 LCP1 LEPR LIMS2 LPCAT1 LPP LSP1 LY9 MCCC1 MDM2 ME3 MEAK7 MED12L MEF2C MEI1 MICOS10-NBL1 MS4A12 MYCT1 MYO1G NFATC1 NFATC2 NFIX NFKBIA NINJ2 NIPSNAP2 NOSTRIN NOTCH2 NOTCH3 P4HA2 PAK2 PALM2AKAP2 PDGFC PEBP4 PEPD PIEZO1 PIK3AP1 PISD PKD2L1 PKP3 PLCB1 PLEKHA6 PLXNB2 PREX1 PRKCB PRSS3 PRTFDC1 PSD3 PTPN1 PTPN2 PTPRC R3HDM2 RAB37 RAD51B RAP1GAP2 RASA3 RBM39 RBMS1 RGS22 RIPOR2 ROCK2 RPA2 RREB1 RUNX3 SCML4 SCN4A SETD2 SGPL1 SIGLEC1 SIGLEC5 SLC12A1 SLC29A3 SLC35D1 SLC35E2B SLC47A1 SLC4A7 SLC8A1 SMAP2 SP140 SPIC SPMIP11 SQSTM1 SSPN ST8SIA4 STK11 TAF8 TAGAP TBC1D1 TDRD1 TLE3 TLE4 TLN1 TMEM171 TNFAIP8 TNIK TNRC6B TRAF1 TSPAN14 UBASH3A UBE2H UBE2L3 UBE2O UBXN2A VAMP5 VSTM4 ZBTB1 ZBTB38 ZC3HAV1 ZDHHC19 ZFP1 ZNF217 ZNF710 ZNF844 ZSWIM4
Column: Table_1.xlsx-Sup_Table_2_lymphocyte-Overlapped_Gene
Caption: IVs used for MR analyses after clumping and data harmonization can be found in **Supplementary Tables 1–10**  Click here for additional data file

Genes (52): ABT1 ADGRD2 ARHGAP15 BATF CCDC126 CCDC69 CDC16 CX3CR1 CYSLTR2 DUSP14 DUSP22 DYSF EBF1 ERBB3 EXTL2 F5 FBN2 HFM1 ICAM5 KCNN4 KIF1B LIN28A MACF1 MAFB MED11 MSI2 MTAP OR6P1 PIK3R1 PLPP3 PPARD PPIL6 PTPRJ RAI14 REST RSBN1 RSPO3 SANBR SCD5 SLC38A9 SLC45A4 SMYD2 SPATA31F1 SRP68 SRP9 SUPT3H TBC1D14 TET2 TNFRSF11B TNFSF11 TRAT1 ZFAND2B
Column: Table_1.xlsx-Sup_Table_2_lymphocyte-Nearest_Downstream_Gene
Caption: IVs used for MR analyses after clumping and data harmonization can be found in **Supplementary Tables 1–10**  Click here for additional data file

Genes (179): ABCC5 ACKR2 ACOXL AGBL5 AKAP13 AKT1 AMPD3 AMZ1 ANGPTL5 ANKRD11 ARHGAP15 ARHGAP23 ATP6V0D2 ATXN1 BACH2 BAIAP2L1 BCL2L13 BRD3 BTAF1 CASZ1 CBX7 CCDC125 CD226 CDC42BPA CDH23 CDK15 CDK6 CDKAL1 CELA3A CEPT1 CHD9 CHSY1 CIT CMIP CNIH3 CNN2 CREB5 CXCL12 CXCL6 DNAJC12 DOCK8 DOK2 DTHD1 EFHC1 EHD4 EIF2B5 EML4 ERH ETS1 FAM53B FCGR2B FES FIRRM FNDC3A FOXJ2 FOXP1 GLCCI1 GLG1 GTF3C1 HBS1L HDHD5 HMGA2 HNF4A HTT ILDR2 INPP5D INPP5E IQSEC1 IRF4 IRF8 ITPR2 JAM3 KDM4B KIF18A KLF5 KREMEN1 KRI1 LEPR LIMA1 LIMCH1 LIPA LMNA LNPEP LRBA LY75-CD302 LYN MAP3K5 MAP3K7CL MAPK4 MAPT MARK4 MBD2 MCM3AP MECOM MED12L MET MLXIPL MPO MXD3 MYO1C MYO1G NAP1L4 NHEJ1 NLRC5 NLRP3 NOSTRIN NR1D1 NUDT14 NUFIP2 OR2W3 PAN3 PCGF3 PCLAF PCSK6 PEPD PLAUR PLCB1 PLCB2 PLCG2 PLPP3 PNPLA3 PPP2R2D PRKD3 PRODH PRORP PRTFDC1 PXYLP1 RAB37 RAI1 RBM38 RBPMS RIN3 RPN1 RREB1 SAMD15 SCAMP5 SETD2 SFXN2 SGCD SGIP1 SH3D19 SIRPB1 SLC12A7 SLC2A1 SLC45A4 SLC9D1 SMIM14 SPATA6L SPHK2 STON2 STXBP5 STXBP6 SV2A TBC1D14 TBC1D8 TERT TGIF1 TGOLN2 TIMM50 TLN2 TMCC2 TNFRSF10C TNS3 TOX2 TPST1 TSPAN9 TTC17 TULP4 UBASH3B VPS13B WDR33 XPO1 ZC3H7A ZFPM2 ZGPAT ZNF366 ZNF398 ZNF423 ZNF699
Column: Table_1.xlsx-Sup_Table_3_neutrophil-Overlapped_Gene
Caption: IVs used for MR analyses after clumping and data harmonization can be found in **Supplementary Tables 1–10**  Click here for additional data file

Genes (78): AAMP ABCC1 ACKR1 ACSL6 ADCY5 ANO1 APBB1IP ATXN7L1 BBX BEND3 C11orf21 CA5A CCR3 CD33 CDH23 CDK6 CDKN2A CHSY1 CIT CRBN CREB5 CSNK1G1 DSTYK EGF EXT1 FAM53B FCGR2A FLI1 GALC GCSAML GLCCI1 GLG1 GMEB1 GMIP HELB HELZ2 HIP1 IL5RA IQGAP1 KCNJ15 KIAA0930 LPO LTA LTBR MAT2A MEAK7 NHERF1 NSMAF ORC4 OSTF1 PACC1 PAK2 PAQR5 PLCL2 PPP1R12A PRAM1 PTPN1 RAB31 RAP1GAP2 RASGRP4 RCN1 RUNX1 SCD SCD5 SETD2 SLC15A4 SLC2A9 SLC36A1 SLC45A3 SLC9A4 SMG5 STIM1 TBC1D12 TLE4 TMEM273 UBE2E3 ZBTB16 ZC3HC1
Column: Table_1.xlsx-Sup_Table_4_basophil-Overlapped_Gene
Caption: IVs used for MR analyses after clumping and data harmonization can be found in **Supplementary Tables 1–10**  Click here for additional data file

Genes (186): ABCB10 ABCC5 ACKR2 ACSM3 ADAMTS4 AKAP13 ALDOA ALOX15 ANKRD11 ANKRD33B APBB1IP APOH ARHGAP26 ARHGAP45 ARID5A ASB2 ATG14 ATM ATR ATXN1 BANK1 BCAS1 BCL2 BCL2A1 BCL2L13 BRD3 CCL17 CCR6 CDH23 CDK6 CELF5 CHURC1-FNTB CNR2 CNTN4 COG6 COPZ1 CORO7-PAM16 CPA3 CRADD CRTC3 CSF2RB CUX1 CUX2 CXCL12 DIRAS1 DNMT3L DOCK3 E2F2 EFCC1 EIF4E3 EMC8 ENSA EPX EXO1 EXOC2 FAM193A FBXW7 FOXK2 FOXP1 FPR1 GATA3 GGCX GGT5 GLB1 GLCCI1 GLDC GMIP GPR65 GRB10 GSTZ1 GUCA1B H3-3B HABP2 HBS1L HIVEP2 HIVEP3 HMGB1 HSF2BP ICE2 IFITM2 IKZF3 IL17RA IL33R IL4R IL5RA INPP5D INPP5E IRF4 IRF5 ITGB8 ITPKB JAG1 JAK2 KIF27 KLF12 KLRG1 KMT5A LMO2 LPAR1 LPL LPP LTBR MAP3K5 MAPT MARK4 MDM4 MGAT5 MIPOL1 N4BP1 NDFIP1 NDUFAF6 NLRC5 NOL4L NOSTRIN NRROS NUCB2 PAK2 PDE8B PIK3R5 PKD1 PLB1 PLCL2 PLD1 PPARG PRKAR2A PTPN12 PTPRC RARB RBPMS RCL1 RCOR1 RERE RESF1 RORA RTF1 RUNX1 RUNX3 SBF2 SEMA7A SERPINB11 SESN2 SIRPB1 SKAP2 SLAMF1 SLC12A2 SLC13A4 SLC9A5 SLFN12L SMAD2 SMAD3 SMAD7 SMG7 SPATA45 SPRED2 SPSB1 SREBF1 ST20-MTHFS STAT4 STAT6 STK17B STXBP6 SYMPK TCEA2 TET3 TMEM131 TMEM156 TMEM232 TNFRSF10B TNFRSF10C TNFRSF1A TNIP1 TOX2 TP53 TP53BP1 TPD52 TRERF1 TRMT10C TSPAN32 UBAC2 UBE3C VAV3 VMP1 WDR36 ZC3HC1 ZFP90 ZFPM1
Column: Table_1.xlsx-Sup_Table_5_eosinophil-Overlapped_Gene
Caption: IVs used for MR analyses after clumping and data harmonization can be found in **Supplementary Tables 1–10**  Click here for additional data file

Genes (54): ACVR1C AKIRIN1 ATG5 BANF2 BEND3 BNC2 CD200R1L CD28 CDK17 CEBPD CEBPE CGA CRBN EEFSEC ELOB EXOC2 FAM133B FOXO1 GRPEL1 HTR4 IL15RA IL6 IRF4 KIAA0232 LGALS14 LSG1 NFKBIA NRIP1 PHLDA2 PLAGL1 PPARD PTTG1 RASA3 RASGEF1A RASGRP1 RBBP8 RBX1 RNASE2 RPS6KA4 RUNX2 SELENOO SLC25A48 SLC35A5 SMIM20 SMURF1 SPINK2 SPMIP7 TM4SF20 TMEM201 TNFRSF11B TNFSF4 TNFSF8 XPO1 ZNF398
Column: Table_1.xlsx-Sup_Table_5_eosinophil-Nearest_Upstream_Gene
Caption: IVs used for MR analyses after clumping and data harmonization can be found in **Supplementary Tables 1–10**  Click here for additional data file

Genes (180): ACKR1 ACKR2 ACOXL ACVRL1 ADAM33 ADAM9 ADCY5 ADCY9 ADGRF5 AK5 AKAP13 AMZ1 ANK1 ANXA3 ARPC2 ATXN1 BCL2 BCL2A1 BCL2L11 BMF BRAT1 CABLES1 CASP8 CASZ1 CBL CCDC175 CCDC6 CCT3 CDH23 CDK19 CDK6 CDKAL1 CELF5 CERKL CIITA CMKLR1 CNPPD1 COL4A1 CREB5 CSF1 CSF1R CSNK1G1 CXCL12 CYFIP2 DAGLB DCAF12 DENND2B DEPTOR DGKG DNAH7 DOCK10 DTHD1 EEF1AKMT2 EEIG1 EGF EHD3 EHD4 EMP1 ENG ENSA FLI1 FLNB GCLC GCNT2 GGT5 GID8 GPR157 GPR35 GRIN3B GSDMD GTF2B H6PD HBS1L IFITM3 IL17RA ITGB6 ITPK1 JADE2 KCNJ15 KCNN4 KDSR KIAA1614 KLF6 KLRC1 KSR1 LMO2 LPA LPAR6 LPP LRP1 LRRC8B LSP1 LTBR LYZ MAML2 MAPK4 MARK4 MATN1 MDFIC MECOM MED12L MED24 MGAT4B MIER1 MS4A6E MYO1H NHERF1 NIBAN2 NINJ2 NLRC5 NLRP12 NOL4L NPAS1 NREP NSMCE2 PDGFRB PEX14 PIK3AP1 PIK3CG PIPOX PKIB PLCB1 PPIG PPP1R1C PRTFDC1 PTK2B PTPRF RAB11A RAB37 RAB5C RAD52 RASA3 RGP1 RHOF RUNX1 RUNX2 SCARB1 SELL SHBG SHC3 SHOC1 SIRPB1 SIRT3 SLC22A4 SPC25 SPPL2A SPRED2 SREBF1 ST8SIA4 STARD7 STXBP5 STXBP6 SV2C SYK TADA2B TBC1D1 TENT5C TERT TGIF1 THADA THRB TNFRSF10B TNFSF13B TNS3 TSPAN14 UBXN11 ULK3 VKORC1L1 VWC2 XPO1 YLPM1 ZBTB2 ZBTB42 ZBTB7C ZFPM2 ZMIZ1 ZNF366 ZNF516 ZYG11B ZYX
Column: Table_1.xlsx-Sup_Table_6_monocyte-Overlapped_Gene
Caption: IVs used for MR analyses after clumping and data harmonization can be found in **Supplementary Tables 1–10**  Click here for additional data file

Genes (6): GALM IL2RA NR5A2 PLEC SLFN12L SLFN13
Column: Table_1.xlsx-Sup_Table_7_lymphocyte_subtype-Overlapped_Gene
Caption: IVs used for MR analyses after clumping and data harmonization can be found in **Supplementary Tables 1–10**  Click here for additional data file

Paper: PMC9128528
